Paper: PMC11192366
Source: Rummagene, which extracts columns of genes from supplementary tables. Genes are given as human symbols even where the study used another organism, and not in the table's order.

Column: pbio.3002666.s002.pdf-53-Unnamed_0; pbio.3002666.s003.xlsx-fig_5c-Fig_5c_ChIP-qPCR_assay_showed_the_H3K18la_status_in_ZWINT_ECT2_ANLN_EZR_and_LDHA_genomic_regions_was_regulated_by_KCNK1_or_LDHA_in_MDA-MB-231_and_MCF-7_cells; pbio.3002666.s003.xlsx-fig_5e-Fig_5e_The_expression_of_ZWINT_ECT2_ANLN_EZR_and_LDHA_was_examined_in_MDA-MB-231_and_MCF-7_cells_using_qRT-PCR; pbio.3002666.s003.xlsx-fig_8c-Fig_8c_The_percentage_of_LDHA_Pan_Kla_ZWINT_ANLN_ECT2_and_EZR_expression_levels_in_clinical_breast_cancer_samples_with_high_or_low_KCNK1_expression; pbio.3002666.s003.xlsx-Supplementary_fig_9b-Unnamed_8; and 1 more
Genes (5): EZR, ANLN, ECT2, LDHA, ZWINT

Column: pbio.3002666.s003.xlsx-fig_8b-Fig_8b_The_statistical_analysis_of_KCNK1_LDHA_Pan_Kla_ZWINT_ANLN_ECT2_and_EZR_expression_in_18_pairs_of_breast_cancer_and_adjacent_breast_epithelial_tissues
Genes (6): ECT2, KCNK1, ZWINT, LDHA, EZR, ANLN

Column: pbio.3002666.s020.xlsx-Sheet1-Supplemental_Table_4_The_top_20_of_the_potential_H3K18la-modified_genes_regulated_by_KCNK1
Genes (20): KPNA2, TFRC, TAGLN2, HSPH1, PTMA, ANLN, RRM2, EZR, TPM3, NUCKS1, SPINT2, PSMD3, CFL1, JPT1, ECT2, PKM, S100A16, TBCE, SQLE, ZWINT

Column: pbio.3002666.s020.xlsx-Sheet1-Unnamed_5
Genes (5): TPM3, ANLN, TBCE, CFL1, EZR

Column: pbio.3002666.s020.xlsx-Sheet1-Unnamed_8
Genes (5): KPNA2, TAGLN2, TFRC, S100A16, HSPH1
